Gene lists read by software from the paper's tables and supplementary files (Rummagene). Names were converted to human gene symbols, whatever the organism studied; row order is not kept.

Genes (172): ACIN1 ACTA2 ACTB ANKRD55 C1QBP CLK1 CLK2 CLK3 CSNK2A1 CSNK2A2 CSNK2B DDX17 DDX3X DDX5 DYNLL1 EEF1B2 EEF1D EEF1G EIF4A1 EIF4A3 EIF4G1 EIF6 FUBP1 FUBP3 HNRNPA0 HNRNPA1 HNRNPA1L2 HNRNPA2B1 HNRNPA3 HNRNPM HNRNPR HSP90AA1 HSP90AB1 HSP90B1 HSPA1A HSPA1B HSPA1L HSPA2 HSPA5 HSPA8 HSPB1 IDH3A IGF2BP1 IGF2BP2 IGF2BP3 ILF2 ILF3 KHSRP LARP1 LARP1B MYEF2 MYH11 MYL6B NOP56 NOP58 NSF PABPC1 PABPC4 PAICS PCBP1 PCBP2 PCBP3 PDHB PNN PRDX1 PRDX2 PRDX3 PRDX4 PRKRA PUF60 PURA RBM23 RBM39 RNPS1 RPL10 RPL10A RPL10L RPL11 RPL12 RPL13 RPL13A RPL15 RPL17 RPL18 RPL18A RPL19 RPL21 RPL22 RPL23A RPL24 RPL26L1 RPL27 RPL27A RPL3 RPL30 RPL32 RPL34 RPL35 RPL35A RPL36 RPL36A RPL37A RPL3L RPL4 RPL5 RPL6 RPL7 RPL7A RPL8 RPL9 RPLP0 RPLP1 RPLP2 RPS10 RPS11 RPS12 RPS13 RPS14 RPS15A RPS16 RPS17 RPS18 RPS19 RPS2 RPS20 RPS24 RPS26 RPS27L RPS28 RPS29 RPS3 RPS3A RPS4X RPS6 RPS8 RPS9 RPSA RSL1D1 SLC25A4 SLC25A5 SLC25A6 SMC3 SPTAN1 SREK1 SRPK1 SRPK2 SRPK3 SRRT SRSF1 SRSF11 SRSF3 SRSF4 SRSF6 SRSF7 SRSF9 STAU1 STAU2 SYNCRIP SYNE1 TOP1 TUBA1A TUBA1B TUBA4A TUBAL3 U2AF2 UBAP2L ZC3H18 ZCCHC10 ZFR ZNF468 ZNF548 ZNF746
Column: Table_9.xlsx-Table_S9-Unnamed_1
Caption: interacted with RBM39, one of two human orthologs to caper (Stark et al., 2006; **Supplementary Table S9**)  Click here for additional data file

Paper: PMC10332324
